Paper: PMC8257592
Source: Rummagene, which extracts columns of genes from supplementary tables. Genes are given as human symbols even where the study used another organism, and not in the table's order.

Column: 41418_2021_749_MOESM1_ESM.docx-0-gene_name
Caption: Lentiviral vectors that express SMO, MVP, and **3**  Supplementary Tables
Genes (114): ADCY1 ADCY2 ADCY3 ADCY6 ADCY7 ARAF AXIN1 BAX BBC3 BCL2L1 BCL2L11 BDKRB2 BID BIRC3 BRAF CALM3 CAMK2G CASP7 CBL CCND1 CDKN1A CEBPA CKS1B CSF2RA CTBP2 CXCL8 CYCS DDB2 DVL1 DVL2 EGFR EGLN1 EGLN3 ELK1 EPAS1 EPOR ETS1 FGF19 FGFR4 FOS FOXO1 FZD3 FZD4 GADD45A GLI1 GNA12 GNB3 GNB5 GNG7 GSTO1 GSTO2 GSTP1 HES1 HEY1 HMOX1 HSP90B1 IFNGR1 IL12RB1 IL15 IL15RA IL23A IL2RB IL2RG IL4R IL6 IL6ST ITGA2 ITGA2B JAG1 JAK2 LAMA1 LAMB3 LAMB4 LAMC2 LAMC3 MAP2K1 MAX MDM2 MET MMP1 MMP9 MYC NFKB2 NFKBIA NOTCH1 NOTCH2 NTRK1 PIM1 PIM2 PLCG1 PLCG2 PPARG PRKCB PTGER4 RAC2 RAC3 RALA RARA RPS6KA5 RUNX1 SLC2A1 SMAD2 TGFA TGFBR1 TRAF1 TRAF2 TRAF3 TRAF5 VEGFA VEGFB VHL WNT7A XIAP ZBTB17

Column: 41418_2021_749_MOESM1_ESM.docx-4-Primer_for_RT-PCR
Caption: Lentiviral vectors that express SMO, MVP, and **3**  Supplementary Tables
Genes (17): BAX BCL2A1 EGFR GAPDH GLI1 GLI2 IHH MAP2K1 MMP1 MMP9 MVP NFKB2 NOTCH1 PTCH1 SMO TGFA XIAP
